Source: Rummagene, which extracts columns of genes from supplementary tables. Genes are given as human symbols even where the study used another organism, and not in the table's order.

Genes (1826): FLRT1, AZIN2, MEX3B, IFIT3, NCK1, TAP1, CC2D2B, PLA2R1, MTMR1, VPS36, SP4, C1S, ARL5B, BCAT1, SLC11A1, WSCD2, AKT3, TAS2R1, DNMT3L, DRC7, UBN2, SCLY, RALA, AP5M1, MMP9, ACTG2, BBC3, ZNF667, RND2, ZWILCH, PELI2, CLNK, PIK3C2B, DCHS1, TOR3A, SPINT1, EIF2AK2, OMG, ATP6V1G3, LIN9, ANKRD37, L3MBTL3, NCF1, TRIM47, PPFIA4, PDE4C, CCDC57, HDAC7, RAB11FIP5, AMER2, ENPP4, TMCO1, LRRC71, TMTC3, NR3C2, ZMYM1, SPOPL, THSD1, RHBDF2, BLNK, COL5A1, SERPINB6, PRKCQ, DIAPH2, HACD4, SEPTIN8, USP18, KBTBD3, RAB8B, RPTOR, CYP4V2, DSC2, SLC35A3, MEIOB, SEMA6B, IQSEC2, GSTO1, COBLL1, CHIT1, TNFSF11, PDCD4, CCL3L1, TNK1, HPSE2, TAL1, HES1, CP, NPM3, JAG1, SLC4A8, FER1L5, CUBN, ZNF367, E2F1, AGTPBP1, GFRA2, CKM, KIF1C, MRPL28, CCM2L, KLF8, ALPK1, SH3PXD2B, KIF14, PPA1, CTLA4, CCPG1, ITGAV, SLC37A2, DUSP2, SNTB1, DHX36, NRAP, DARS2, GTF3C1, ETNK1, NIPAL1, GPC4, PELI1, ST6GALNAC4, CDKN1A, DTWD1, PPP2R3A, SIDT2, UPP1, DAB2, GNB5, DSE, SLF1, LONRF3, SLFN11, ETNPPL, SERINC1, FLT1, UBASH3A, SH3GL1, AMOT, SLC25A22, DNASE1L3, CDS1, PLXNB3, ZC3H11D, ADCY3, CDK14, ATOH8, GUCY2C, CCL14, UST, ANK1, RTL6, MCOLN2, SLC25A17, PLEKHA5, STXBP1, CWF19L2, BLTP3B, CMPK2, LRMDA, TCTN3, SLC9A9, LEAP2, ZBP1, LRATD1, PLXNB2, ATP6V0A2, GNPNAT1, GATA4, SCARB1, EXT1, LGALS8, NREP, PINK1, MOB1A, TBC1D32, BAG2, ADRA2B, RAP1GAP, GPR35, NTN4, KCNQ1, CEP85L, PLCB1, CDH24, PIMREG, ANKRD66, IFIT2, CCDC82, OPLAH, GPX3, B3GNT2, PDE9A, NECTIN1, ST3GAL5, NEXN, KLHDC8B, KDM1B, SNX33, ECM2, NFKBIZ, CPT1C, SLC15A3, TSPAN11, IGSF8, ZFP36L2, ALAD, ATP6V1E2, PPM1K, RCN3, MOCOS, IPMK, CHRM3, OBSCN, DOCK5, STAM, BCAP31, SAPCD1, IFIT5, LOXL4, GNAI1, EVL, MAPK10, PTH1R, SLC36A1, DUOX1, PRKCE, TDRP, MAFB, SLC66A2, SLC4A5, SEMA6D, CENPC, TRPM4, RECQL, TBC1D2, DUSP19, SH2D4B, GRAMD1B, UBE2W, TACR2, TGFA, EPHX2, TSKU, PPP3CA, SLC35F5, DNAJC15, USP27X, C2, IL36R, COA4, HEPH, FARP1, AGGF1, GARIN3, TCEA3, PLA2G12A, MDFIC, NTRK1, BMP1, RASL10A, LIF, GLP2R, HLTF, NSMAF, FGFR1, C3orf70, CENPK, STMN3, KNSTRN, L2HGDH, ARL5A, CD34, MPZL1, GRTP1, IKBKE, ARHGAP5, IL1R2, ACSL6, TSPEAR, IFIH1, SERPINB10, ARSK, ZAN, DKKL1, SPP1, FCN2, SRI, SLC18B1, ALOX5, DSC3, NXNL2, UBE2O, PRR5L, FRMD4A, GRHPR, HTRA1, PKIG, KLHL15, ZCWPW1, TBC1D23, TSPAN15, SLA2, SIAH1, MYCN, SYNC, PROX1, STK32C, ACP5, GALNT10, GPSM2, CPA4, INHBA, FZD5, MED21, TSKS, KIF13A, CCDC33, CDH22, CFD, FCHSD2, ADM, ARHGAP15, FCER1A, H3C4, GCNT3, ZSCAN16, STIMATE, POLR3B, TLN2, KANK2, ALKBH8, MED6, LIN54, RND3, GSDMB, KCNE3, RAD9B, SLC16A7, ASAP3, STEAP4, MORC3, EBI3, PDGFRB, DOCK9, MGAM, DNAJC10, DOK3, PHACTR1, SPIB, RIMOC1, HYAL3, VOPP1, ECT2L, LRP8, CDKL3, DRAM2, CSF1, ASPH, CCDC154, TMOD3, ITSN2, VGLL4, ARRB2, SEC62, CPM, TTYH2, ABCC5, GABRA3, ITGB3, LRRIQ3, TTC22, ESYT3, PITPNA, TBC1D30, MMP11, FN1, CEL, CAVIN1, TMEM202, ACY1, CADPS2, IGSF3, FGD1, FCRL6, ZFP2, CC2D2A, FBXO3, CREB3L1, ADGRG3, H2BC18, MIS18A, EXTL3, FBXL3, HGF, ANKAR, BAIAP2L2, RASA3, CNRIP1, GADD45G, CD47, LMLN, ID3, DPYS, CD69, JPH4, PALM3, AIG1, SIRPB2, CASP3, ODF2, SPIC, ANXA4, LYRM4, ACACA, CTTNBP2, ZC2HC1A, IRAK4, MAF, PAFAH1B3, RECK, ARHGEF3, AQP11, PID1, CD1E, STRIP2, CDKN2D, CDR2L, SLC49A4, DBN1, UPK3A, PIGF, C20orf96, NAA80, NFE2L2, GNS, TLL1, TMEM263, TMEM131L, EXO5, CCL21, BLOC1S1, TXLNB, SLC49A3, ZNF280C, KLHL21, TBC1D22B, CD300LB, CHIC1, WNT10B, C1QBP, ZBED2, MELK, JCAD, DYSF, SETBP1, MVB12B, CD200R1, LMNTD2, PAG1, DSG2, MFSD1, OLFM1, IL1RAP, PLXNB1, CBLN3, XIAP, PKIA, ACTG1, CELSR2, SIKE1, ZNF503, CAB39, CAVIN2, BTG3, P2RX5, MGST3, ZSCAN25, LAMP2, GGH, A4GALT, NQO1, LPAR5, DNAH10, HNMT, SEMA5A, EPS15, CENPI, TMEM98, UCK2, CAMTA1, MST1R, DHRS13, CD300C, NLRP12, DMC1, CCR5, PTGS2, ZDHHC8, SLC26A11, CCDC102A, CWC22, MRPS25, WBP1L, LRRC70, HORMAD1, PDE4D, VCAM1, XRN1, PDE8A, SOS2, RGN, PTPRR, MMP19, CTSD, SNN, GUCY1A1, ARHGAP32, LRIF1, RNF144A, CSF2RB, NUAK1, SORL1, KCNJ9, PLEKHA7, CCNH, BPI, ZBTB33, ARMH4, ECHS1, DNASE1L1, ABCA6, SPINDOC, CAMK2G, HMGA1, DHX58, TMEM164, PDXK, TMEM120B, LDLRAD4, KLRG1, ZFYVE9, ELK4, TMEM132A, PCSK9, P2RY1, AK5, KIF11, OAS2, SERPINB7, TPD52, APBB2, SAV1, KLHL13, ARPP21, ABCA8, RHEBL1, ABAT, CPED1, LMAN2L, MAOB, CCDC149, ARHGAP18, STMN1, TGFBR2, LAMP1, AIPL1, CENPQ, MT1A, GSTM3, BMX, NCAPG2, MMD, TET1, CD8A, RNF152, AMBN, ACTR6, SLC22A14, DDR2, BACC1, FLVCR2, ITPRIPL2, ZNF484, SAMD3, TUFM, PRKX, SNX7, CORO1A, FBXL5, ACHE, TRIP10, CHLSN, SUSD1, TLCD4, POLD2, OGN, SDF2L1, MED7, GFUS, RSAD2, FRMD4B, GALNT17, TSPAN3, STAG3, MNDA, S100Z, FOXF1, TTLL9, MTMR11, PHGDH, AK7, SKAP1, C1R, NEBL, C1QL4, ARMCX4, HECW2, GHDC, CAMK4, WASF3, LRRC32, KIFC2, SPX, IRF4, CCDC77, CACNA1D, NCAM1, DNAH8, QPCT, RRAD, CHI3L2, ABCA3, GIN1, LMNB2, BSPRY, ENAH, ANKRD23, ZDHHC14, CFI, TSPAN7, TCP11L1, LMOD3, FABP5, HPDL, CCDC178, BCL2L2, TGM2, TADA3, IPO11, OIP5, UBIAD1, SLPI, TRAF1, MYOG, KLHL3, ITGB4, MSRB3, GALM, ATOSA, CLEC2L, EEA1, GAB1, LRRN2, TRIM55, ARL4A, TBXAS1, TRAM1, KIF26B, SLC1A3, KLHL8, PXK, SLC35F2, EFNB1, CD1B, FAM219B, MLLT3, MX1, IFI44L, GTF2A1, SYCP2, MFGE8, AMIGO2, PKP4, PON2, CERKL, MAGI1, INPP5F, ITIH5, TMEM33, AOAH, CEP131, MYL5, SPMIP11, PCDHGA6, EIF2AK3, SPIRE1, SLC7A11, GK5, ATRNL1, CYBRD1, ZMYND15, NSUN3, CYP1B1, MCTP1, G0S2, PAQR5, PI4K2A, STX17, LRFN4, ABTB3, THBS1, RAMP3, KLC4, LRRC36, ZNF583, LTBP3, WDR59, SERPINE2, USP6NL, KRCC1, TGM3, NCF2, HTR3C, MAP3K10, SORBS3, GINS3, TUBB2A, STX11, PGLYRP1, P2RY2, PLAUR, CDC27, SEPTIN11, SLC30A7, PDE4B, PTBP2, CCDC50, RAB26, FAM8A1, GLCE, SEMA4B, CDK3, FOXP4, SH3BP1, ARL16, AP3M2, KCNA2, PSMB9, CSF1R, FBXO32, GCSAM, TNFRSF21, PTPRF, ZYG11B, ATP5MC1, CACNG1, CDKN2B, SAMD5, PLAC9, EHF, PDGFB, DNAI7, CLCA2, EXO1, SPR, CAMKK1, MSH5, MRI1, NANS, SKIL, EFNA3, QSOX1, SGSH, GMDS, DPY19L4, MTARC1, GPCPD1, RFESD, TLR6, TMEM218, ZNF565, LDHD, LZTS2, GNG10, LAPTM4A, LNPEP, TNS1, CDC45, NETO2, CALM3, STAP1, EMP1, PSRC1, C3, QTMAN, ZDBF2, GRIP1, WNT5B, FAT2, APIP, WNT9A, GHSR, NKG7, TMEM92, GPR88, OSGIN2, CCDC186, GDPD5, CNTFR, MDK, GLO1, RPS6KA2, ZNF684, FNIP2, NFE2, MAP1LC3C, CLSTN1, CADM1, BNIP3L, FPGS, CLEC5A, COL18A1, PYCR3, PAQR8, IMPA2, ECHDC2, BRMS1L, ATF5, TCAF1, LSAMP, MAP3K1, PHEX, TFDP2, MRPL51, MVK, MAP7, CPEB4, AK1, SMPD1, NRP1, TMEM255A, HYAL1, CD8B, PPM1M, EPSTI1, OSBPL1A, SLC18A1, NAA40, PRICKLE2, PACS1, TAMALIN, FYB1, POGLUT2, LRIG3, CCDC188, TAC1, SUCO, NUAK2, EML2, ARHGAP10, B3GALT1, SLC25A34, HERC6, KCTD7, SAXO6, ERBIN, HDHD5, KIAA1549, CACNG6, DHRS7, GXYLT2, ABRA, AGR2, DCPS, TLR7, CENPP, ITM2A, SEL1L3, FZD6, CMKLR1, RNASEL, MPZL3, CLIC4, SPECC1L, BCL2L15, CITED2, COQ8A, PIF1, TLR4, OSTM1, FZD3, LHFPL2, HIP1, KIF20B, PKD1L2, NAGK, CIP2A, EMID1, MINDY1, CDK2AP2, SLC27A1, TMEM53, B3GNT5, CLIC5, LGI4, MS4A7, PPCDC, PTPN13, TMEM236, LGALS1, SCARB2, NRG1, CYSLTR1, TICAM1, MFNG, CFAP61, SIGLEC1, NEU3, ACSF3, CUL7, TOX, ME1, WDFY4, MITF, UBTD2, ANKDD1A, C21orf91, LPCAT3, GRINA, ADCY6, VCAN, CTNS, SRD5A1, SPMIP1, TMC1, OSBPL11, QKI, GPR27, QTGAL, TSPAN5, CEBPB, A2M, SCIN, GCNT1, AGBL2, BRCA1, APOA2, ABHD11, PTPN22, LDLR, NISCH, RALGPS2, P2RX1, ARHGAP22, MTFP1, GALNT5, AP3S2, ANPEP, CA13, RAB3D, GPR19, RUNX2, CYB5R1, NHERF1, TMEM40, NIPSNAP3B, LIPA, ERRFI1, UBASH3B, AQP9, PATJ, ABCA9, EXPH5, CD274, AZU1, TCF4, CD302, DGKA, CARMIL3, PORCN, NOTCH3, MTERF2, THRB, NDE1, ANGEL1, CHST15, NPTXR, TIMD4, ST14, SERINC3, METTL27, DECR2, TPST1, PLD1, F13A1, DDAH2, DPH1, PTPRD, B9D1, CCDC39, TAGLN, ITCH, TMEM273, NLRP6, MTFR2, GUCY1B1, DEUP1, SYCP3, LHPP, MACROD2, PRXL2C, PNRC1, PIK3CG, ZFYVE16, TMEM64, B3GAT2, TREH, PITPNM2, C5AR2, SNX22, SGTB, SNX18, RUVBL1, TTC33, IL1A, XKR8, GPR162, ENTREP1, TREM2, RTTN, KBTBD11, TSPAN18, CARM1, ADCY4, CLEC1A, ST18, DTX1, MISFA, ZNF366, MGAM2, PAWR, NYNRIN, GALE, TMEM170B, TM7SF3, PTBP3, DENND11, MTHFR, PGAP6, LAYN, APOF, RIMS2, BRAP, PRIMPOL, ACE, EPB41L3, INTU, ATG16L1, RNF43, ATP9A, RAB40B, FAM111B, PTP4A3, FASLG, FAM13A, FSCN1, SPHK1, CISH, ZBTB47, KANSL1L, UQCC5, CLEC12B, SULF2, GPAT3, LYPD3, INKA1, ANGPT2, PRKCH, PCSK1, WIF1, VAT1, C5AR1, ITPR3, SOCS3, RNH1, ST3GAL6, PTAFR, CDK17, KCTD9, MDM2, SLC12A6, ESR1, FARS2, HCK, TRHDE, CAVIN3, CEBPE, TRIB3, HK2, SDS, AMH, GPC2, ASPA, CDC42EP2, MME, CPPED1, CAMK1D, CALCRL, APPL2, PEAK3, USP15, CCDC9B, GIMAP8, ZNF227, C1RL, KLHL7, ZFYVE19, BMPR1A, TENM4, DST, RGL1, SLC48A1, FAM43B, APP, ZNF396, GRAMD1C, RAB7B, MAPK13, VDR, TREM1, RPUSD3, MYCBPAP, PATL2, SLC38A2, VCP, MYOCD, ATP1B1, MID2, SOCS1, PSMB8, PPP2R5B, KCTD12, MAP3K2, NXN, METTL26, GLIS3, TYMS, MMP2, CCR1, STK26, HAUS6, SREK1IP1, SNX4, CLDN15, CHST14, ZNF879, FAR2, ZCCHC24, SAMD8, PLXNA2, HSPBP1, NUP42, OR51E1, MMP14, BLK, DNAH11, ALG6, ADD3, FRRS1, MACROD1, CCR8, HPSE, CDA, VPS28, ITGA1, SLC30A6, TNFSF15, NXPE3, METTL4, TKFC, FAM167A, PRF1, CCDC15, DAPK1, HSBP1L1, CXCL2, NABP1, NARS2, DLG2, PSME2, OSM, ICA1, MYOM2, PPP1R14A, TERF1, RFTN2, SGCB, IFT25, HIP1R, HJURP, ATP6V0A1, IFT43, RESF1, SLC27A6, AIF1L, IMPACT, SENP7, TCTN2, RALGAPA2, CMKLR2, CRYBA1, ATRIP, JAK2, PNPO, PEX2, TMEM71, GAL3ST4, CHRNA2, BEST1, FOXRED2, RWDD3, FCRL1, SMOX, SERPINE1, ADAMTS2, SLC25A4, CD38, ASNS, STAT4, DPYSL3, NCS1, G2E3, ZBTB7C, SPATS2L, GFRA3, IL21R, CAST, TIAM2, PIK3AP1, OSCAR, CSF3R, ZNF518A, CD163, NCDN, CHCHD5, P4HA2, FOXN2, ITGA9, TTC39B, AFAP1L2, NMUR1, BMPR1B, ZNF510, PLIN5, CDR2, HS3ST1, SPTBN1, SULF1, ORMDL3, NEFH, FCHO2, LXN, ENTPD5, SERPINC1, SPPL2A, GPR15, UHMK1, MFHAS1, ITGA2, RYR1, LRRC31, CACNG8, PTPMT1, SLC23A1, SSR1, HAVCR2, ANGPT4, MYO5A, SLAMF7, SDC2, PCSK4, ADAMTS6, C4orf46, TSPAN14, SLC16A10, HRH4, PNKD, SLC6A8, GNRH1, LTF, ANKMY2, CARMIL1, PEAR1, SLC2A5, TASOR, P4HTM, ETS2, ZNF383, BNC2, FFAR4, GRAP2, IDH2, ITPRID2, SLC22A4, WDR89, FAM78A, ADGRG1, FAM43A, SLC1A4, CEMIP2, SCN8A, DPCD, ZDHHC15, MST1, ATAD2B, TRABD, BLM, RNF24, KIF1B, NAV3, NCAPH, CCL8, DENND3, MAN2C1, GPR160, DBNL, PDGFC, LOXL3, BRI3BP, TNFRSF19, COQ10B, MGAT3, MBNL2, SERF1A, TMEM50B, TNFSF18, TIMM22, SCIMP, SNAI1, FOXS1, YKT6, CARHSP1, IFI44, FAM171B, SEPTIN9, KCNQ3, CDON, TBC1D8B, GP6, BAIAP2L1, DNM1, ANKRD6, FLACC1, RFTN1, ADGRB2, WWC3, CD24, IFNGR1, BTG1, ASAH1, TMEM86A, CHST10, GPN3, TNFSF14, DCAKD, SSH2, IDE, TMEM106A, BTBD3, RFFL, TM9SF2, OAS1, SHOC1, KIAA1217, PADI4, MBNL3, FBXO6, RXFP4, CEBPD, ST6GALNAC2, RBMS2, ANXA9, RNF19A, CARNMT1, PLA2G2D, ARMC12, IGSF1, DMXL1, C4orf17, SLC6A12, BCL6, GPR141, ZNF558, IL15, ADGRL2, MIS18BP1, TMEM9, TMEM178A, SIPA1L2, RHEX, EREG, ARMCX3, NCR1, DCT, LCAT, RIPK3, TIE1, LRATD2, KLC2, TAP2, CCNYL1, C5orf34, ORC4, PCED1B, MFAP2, PTGS1, AQP3, DDX60, KIF5A, TNF, COL27A1, RDX, MEIKIN, SLC25A25, SPATA6L, LZTS1, MCUB, TUBB6, MARVELD2, FRMPD1, DOK2, NELL2, SMIM9, IKZF2, TIGIT, NPFFR1, STON1, LCN2, GNPTAB, CD14, SPART, ZNF827, SEPTIN5, MCF2L2, BCL9, UNC45B, VASH1, NFASC, RNF130, CD164, SPON2, HACD1, DDR1, PUS7L, B4GAT1, NUP62, LRRC18, CKAP2, RNF11, SH2D3A, ST8SIA1, RPS19BP1, CCSAP, OLFML2B, AKAP6, OTUD7B, MARVELD3, GBX1, CYBB, PECR, MDFI, ALDOC, CCDC150, GPRIN2, ALDH1L2, SPC25, EPHA2, PARP14, RCVRN, ABL2, MAP3K21, RHOQ, SOCS2, HBEGF, CHPT1, CEPT1, CD226, KCNA3, RAB44, TP53INP2, MAPKBP1, SMC1B, ARHGAP24, ITSN1, PLA2G7, EEFSEC, PJA2, SASS6, PRX, PSTPIP2, PXDN, IL2RB, CACNA2D1, LDLRAP1, ZDHHC23, TEC, MGAT1, SPTSSA, TPMT, FBXO15, LRRFIP2, CTU2, TFEC, SLC46A2, ENGASE, TMEM59, CRACR2A, SMAD9, WLS, SIRAL2, IGSF9, DNTT, ENOSF1, MRC2, MTHFD2, DGKI, C2orf69, CREBL2, TSPAN6, ASB15, FFAR2, RBM18, HABP4, RAB3C, CPA5, KLF12, ANKRD28, FGFR1OP2, S100A12, PARD6B, NEDD4, PCYT1B, TMEM106B, NUP35, SH3D19, PASK, TTLL4, NCKAP1, ATP11B, CGAS, XCR1, IL1R1, IL18, GNA15, MRPL44, KLF11, ILDR2, CAPN3, MSMO1, PLPPR3, TRIM59, LGR4, INSYN2A, TLR5, MAPK11, TBC1D10C, GABBR2, ITPRIPL1, SMARCAD1, MROH2A, MYO1E, TNIP3, AXL, PSTPIP1, SULT1A3, GATA1, FKBP5, JDP2, CXCL8, DIRAS3, MAP1A, SOX13, MIER1, TG, APC2, C11orf97, IER3, TMEM177, LGALS3, IFIT1, GPNMB, DENND4C, GOT2, BMI1, SRGAP1, PHACTR4, CRHBP, ATG4C, SALL2, PRTFDC1, CPEB3, HAPLN4, NUMBL, ZNF652, ARHGAP11A, FCGR1A, CLEC2B, HERC5, TDRD1, STK38L, ACAP2, KDM8, RBMS3, PRKAA1, SLC39A14, SLC38A1, THOP1, CDT1, KMO, KLRF1, CNNM4, BAHCC1, ERGIC2, MGP, RTKN2, CD4, TSGA10, AFDN, ZBTB32, PANK3, TMEM167A, STK38, CYTH3, STAG2, PLSCR1, DRAM1, ANKRD31, WNK2, TENM1, PIK3C2A, SNAPC3, LRR1, CBR3, MX2, PDS5B, CD84, NTNG1, CKAP2L, HPS4, MAPK6, ANKRD12, SYT14, CD101, PSMB10, SERINC5, ZC3H12A, TIMELESS, CROT, ATAD5, PLA2G4A, GNA14, CPA2, NSL1, MICAL3, TCEAL1, WDR18, SRGAP3, TRIM3, IZUMO1, LRP12, DDIAS, STX2, NPL, ZDHHC9, FER, PMP22, VPREB1, HYCC1, ANG, CD247, FILIP1L, TTC28, PIP4K2C, RBM41, ACVR2A, CKAP4, HSPA4L, RHOH, SAMD12, WHRN, HIPK4, CASP10, CMTM4, CEP55, RAP1B, NCEH1, ACOT7, BACH2, F2R, IFNAR2, SLC35G2, LMBRD2, PAK6, AKAP7, MTARC2, SCNN1B, BGLAP, SLC12A2, CIB2, C13orf46, FBL, MRC1, ATP10D, ZNF180, SLC2A8, CENPH, ARL4C, SLAMF6, POT1, ELMOD2, CENPL, UBQLN2, FAM177A1, EPHA4, MIER3, NR1D1, PTDSS2, PHLPP1, LAX1, DLL1, IFI6, H2BC5, SUB1, SERP2, TNFSF9, RNASE4, SLC10A1, SRXN1, SNX3, ARID5A, CHST3, LRRC1, MPEG1, ANKRD39, TRAPPC6A, MXD3, WASHC4, GAPT, LRRK1, XIRP2, MINDY3, MAMDC2, SLAMF1, TRABD2B, SMIM5, SCUBE1, GNAT2, APH1B, FMC1, ARSB, RHOU, CCDC92, PARVB, CA11, NR4A3, CGRRF1, C1orf122, EPHB4, SELENOI, PDE6H, DENND1B, DHRS9, OXR1, ERO1A, SEMA4A, E2F2, GMNN, PYROXD2, MINDY2, SLC45A3, FAM111A, KCNJ2, PTPRE, KIAA0513, LURAP1, EIF5A2, SPATA6, ZDHHC2, CH25H, ZNF385A, LONRF1, NOA1, CACNA1S, VSIG4, ENTPD4, GPR174, LSM7, FHOD1, CNEP1R1, CHADL, TIAM1, SNRPA, ATP13A3, MANEA, RAI14, S100A8, MRPL48, ZDHHC17, RHPN2, TGM5, SRSF12, NEURL1, VPS26B, PALM2AKAP2, BATF3, ENPP3, LTBP1, IRS2, STX3, AK8, MYO18B, RAB1A, C1QTNF1, SLC38A6, DUSP10, NAXE, H2AC6
Column: Table1.xlsx-bulk_cDC1_vs_all-Unnamed_6

Genes (338): SULF1, GPR34, S100A12, MYOF, LGR4, ILDR2, ZNF831, BEX1, MTHFD2L, OPTN, OSBPL3, RBPJ, GNAZ, ABCA1, F7, ZMYND10, PRR5L, RYK, P2RX5, SLA2, WASF3, MCTP2, CXCR3, SDC3, HIVEP2, PPT2, QSOX1, RAG1, CD69, INSRR, NMRAL1, ATP9A, TBC1D4, PLCL1, MARCHF3, SLC39A14, ITK, CERS6, KCNA3, SYT14, CCDC134, SFMBT2, MIER2, EPHA4, NPTXR, SELL, LZTS1, DNASE1L3, LTBP1, CFAP54, DENND5B, DNAI7, VPREB1, AP3M2, ZFPM1, LINGO1, PVRIG, CYFIP2, ITGA2, GAPT, NETO2, GAB1, GNB4, BLTP3B, EPHB4, NUBP1, SHANK2, COBLL1, NRP1, C11orf52, SOD1, TNFRSF13B, APBB1, HR, HOXA5, MET, CD5, ATRNL1, ARL4A, RUBCNL, CD164L2, EMB, EFNA2, PRF1, TAL1, HOXA9, CD24, P2RY14, CEP43, GPR155, MAP3K8, ADAMTS12, CRHBP, ITGA6, KBTBD12, S100Z, PRXL2A, PARD6G, PODXL2, CLN5, RETREG1, HEG1, TRAF4, DUSP16, SCOC, ZFPM2, NOTCH3, CIART, DLG3, RAB19, LY6E, P3H4, CERS4, PDGFB, SLC45A4, TGFBR3, MIPOL1, XK, TRPC1, FER, PADI4, SIRAL1, NIBAN3, TCTN1, CLIC5, GSN, HTR7, ADAMTS2, CCL4, KIAA1958, CMYA5, CDH2, PIK3C2B, RAPGEFL1, CDIP1, CACNA2D4, MORC4, FAM241A, SDC2, RND2, ADAM22, CIT, DLEC1, THBS2, FGFR1, FNDC9, SEPTIN8, IFI30, TUBA4A, CCR6, C1orf216, ZNF507, TSPAN11, CDS1, MGP, MCC, SIT1, FBXW8, TESC, DACT1, CRYBG1, ATP13A2, MAML3, PGAP1, CACNB4, CCDC186, XCL1, TPM2, MAPK13, RASGRP1, ADGRG6, LDLR, S1PR1, MCF2L2, BEX3, CADM1, ADAM19, PXDN, SEPTIN5, ETFRF1, LTBP2, EFNA1, GUCY1B1, C20orf96, SCN2B, SLC25A40, GLI3, CMKLR1, PASK, SLC16A10, IKZF3, PLXNB3, ZSCAN30, NCR1, EFCAB12, RAB3C, GMFB, BMF, ERG, UBASH3A, NIPAL1, EPHB2, AFAP1, PTGDR, TMPO, DOCK9, STEAP4, EXTL3, ITGAE, JAZF1, S100A8, BEX4, CD247, SORL1, GPR162, CD79A, MEIS1, CMTM5, E2F5, DNAH5, CDON, CCL3L1, NCS1, KLRF1, IRF8, SH3RF1, TPM1, FAM171A2, LTB, CALHM6, FAM171B, OTOF, PDE4C, NIPAL4, CST7, CLEC2B, GRN, SH2D2A, SCML2, GABRB1, TM4SF20, PCSK9, ALOX15, DSC3, CDH16, MICU3, MMP11, LRIG1, PRKG1, MAGIX, CASQ1, GCSAM, CEACAM16, GUCY1A1, SBK1, TESPA1, ST3GAL6, TNF, ANKRD29, SEMA4D, HAVCR2, PTPRD, HID1, KBTBD11, KLF12, SPIB, MPZL1, CD6, GAREM1, ABCA6, ZNF175, STYXL1, SLC1A4, MAP1LC3C, KIAA1217, TMOD1, ABLIM1, SEMA3C, TRHDE, MZB1, ADRA2B, IL2RA, NECTIN1, SLC22A23, CLEC4F, LTF, XCR1, FLNB, FCRLB, FAM89A, TMEM65, SERPINI1, ETS1, SERPINF2, MME, TCF4, HCN2, SERHL2, ZC3H12C, PC, TDRD1, TRIM2, GPR174, PTGER2, PURG, CACNA1D, GNAT3, MYO1B, RAB39A, TBC1D12, TTLL7, NOTCH4, KANK2, GGCT, BCL7A, CA13, CD34, RUNDC3B, SEMA3F, XKRX, DNTT, POU2F2, GABBR2, CCDC68, PDSS1, F2R, RABGAP1L, BCR, FRMD4A, ITGA1, GPSM2, ARHGEF10, ROR2, AVPI1, B4GALT6, C1orf54, HSBP1L1, LRRN2
Column: Table1.xlsx-bulk_cDC2_vs_all-Unnamed_6

Genes (1247): GATA2, CARD19, ADAR, PEAK1, MICAL3, SQSTM1, SBSN, ZNF260, HOXB3, GNLY, MCF2L, ARHGEF40, CARNMT1, DRC7, PRNP, ZMAT3, PYGM, ZNF648, ITGAV, SOAT1, HRH4, PPM1M, TUBA4A, CYBB, NOS2, EML2, CADM1, MEIKIN, RAB26, NAA80, WNT2B, TPST1, SOCS5, TMEM259, RBL1, MORN2, TMEM160, ANKRD55, CDH24, ZNF529, TNNI2, EPOP, RPN1, DDX28, SDHB, HEYL, OSBPL8, VWA1, SSC4D, DNPH1, AQP3, NEK6, ENPP1, TERF1, NR1D1, STOM, CDCA3, FANCF, DUOX1, TNFRSF1A, NPFFR1, SEMA4G, CARMIL3, EGFL8, TOB1, SASH1, SOD3, TMC1, BCL2, TIFAB, CCNG2, SLAIN1, HERPUD1, PLAAT3, TRIM21, C9orf85, RNF141, ADCY7, TMEM167A, E2F5, MGP, CD247, NPL, BHLHA15, MAST4, MINPP1, EIF4EBP3, VSIG10, RRBP1, JAM2, PLAUR, LRRD1, PAQR5, CMTM8, FCRL4, ZNF829, TSNAX, SERPINE1, OIP5, OTUD1, ITGA9, ZNF704, TYRO3, TYW5, HYCC1, SMIM5, ARHGEF10L, GBX1, RASGRF1, DNAAF9, TNFRSF21, BRI3BP, TAF5L, OGFRL1, NDRG1, DR1, NRP2, ELL, GCNT4, FOXO3, PLXNA4, SPR, PRPF40B, TONSL, REC8, TRAF7, PRSS8, C1QB, MICALL1, CCL5, TPCN2, NCKAP1, SAMHD1, CNGA1, CEP164, TUBG2, GIPR, JRKL, TMC8, NDUFA5, CLIC4, ITIH2, FBXO6, SLC35A4, CYP27B1, TLDC2, PDE4B, H2AX, SLC5A1, OXCT1, ZNF25, CTNNBIP1, SLC25A47, HDC, ADGRG3, FAM228B, TTC33, RGS2, KCNA3, SPNS3, LAMC1, KBTBD3, MEX3D, YEATS4, KLHL28, CKM, KLRG1, ST3GAL5, DCLRE1C, SLF1, SEMA7A, ATP9A, NCF4, ITPK1, RGS10, CHD7, SLC2A6, PPL, HELZ, AFF1, KIAA0930, DHRS1, CXCL14, GCSAML, CETN3, CTDSP1, PDC, NUMB, DAAM2, IFNGR2, DVL3, DNAI2, PSAP, PGBD5, HSPG2, PUS3, DDIT3, STPG1, MTCL1, TCN1, CTSK, PEDS1, DLG5, CPQ, HABP4, FOXF1, FANCA, C2CD2L, HLTF, PPFIA2, TSLIG3B, IFI44, CCNB1IP1, DTX4, TENT5C, SGK3, PRC1, PTS, ADCY6, WDHD1, LZTFL1, DEDD, PLK3, PLA2R1, TNFRSF13C, PDK1, PCLAF, WNK2, PIK3R5, INTS15, PLEK, P4HB, THNSL2, DSC2, TAL1, CRIM1, STON2, ARHGEF10, ACTR6, EFCAB10, TPCN1, SLC44A1, TIPE2, GIT1, MAPK11, CAPG, PARP16, SLC30A4, UCK1, RHEX, SLC39A4, CACFD1, TNNC2, RHOBTB2, WDR35, SLCO5A1, CD6, BRIP1, STX3, HIPK2, IMMP2L, CLEC2L, FAM43A, CCR10, EXOC6B, IL16, CCDC146, TPM1, HIRA, AHCY, MTBP, SNTB2, CTIF, ZSWIM3, DEUP1, IL10RA, TMEM53, UBN1, GPRIN2, PPP1R3C, IFFO2, PLOD1, C19orf81, LAMP1, AIG1, NCOA7, MCFD2, TFIP11, RPRD1A, LIN7C, SETDB2, TOP2A, CDKN3, PPP1R15A, BSCL2, TTC9, MGAT2, ARHGAP9, TTC22, MYO9B, HAPLN4, KIRREL3, DPEP1, TMC4, ZAN, CDC42BPG, LINGO4, HAAO, SPATA2L, DCLRE1B, SLC35A3, LAPTM4B, KIF16B, HMMR, FOXD2, AOX1, KCTD12, CTNND1, FOXRED2, TC2N, LRRCC1, CCR2, PRKDC, ADORA1, NYNRIN, FCMR, SLC22A16, HLF, FAM133B, SH3PXD2A, MYOG, PCBP1, GNA15, P2RX4, RALGDS, RHBDL2, MRI1, CHIC1, PLIN2, HBEGF, PRDM1, ZBED5, SLC48A1, ABCA4, MX2, JDP2, MMP9, XKRX, SYS1, CDC42EP2, PTGS2, ARID3B, MAP3K6, PGAP1, PRKCE, AKNA, SPMIP1, PRRT1B, CXCR4, DUSP12, COL4A3, MTTP, SPATA1, EIF4E, POLD1, GUCY1B1, NXF1, CNTF, SLC9A3, ZNF248, PLK4, MTCH1, TMEM168, TWF2, TMEM233, RND2, IL2RA, DND1, SMAD3, EFNB1, ZBTB46, CTNND2, EGR2, P2RX7, IGFALS, ELMO1, ZSWIM9, HPSE2, TDRD1, NDUFAF8, CMTM5, TMEM33, CCDC39, NANS, SLAMF8, FUT8, NR4A3, ARHGAP12, IFNAR1, COL5A1, FMNL3, PLIN3, MINDY2, EXPH5, SLC39A13, CMIP, TSPAN32, CACNA2D4, ANKDD1B, ZBTB16, CMTM7, ANO9, XK, DNAL1, NCOA1, GDF11, RORC, STXBP6, CCDC171, COL14A1, BTBD2, LYRM7, RNF222, CALML4, NT5DC2, APCDD1, EPCAM, ARMC9, ZFP36L1, TM4SF20, PKD2L2, TKT, FZD7, NHSL1, ARHGAP18, KLF15, FAM133A, SYNGR1, KIAA0319L, IZUMO4, EFHC1, CACNA2D2, USP45, KCNQ5, VAV2, UBE2D1, MPEG1, MXD3, NQO2, NCLN, SLC22A4, SNIP1, PI4K2A, VCL, SOCS4, SCIMP, LDB1, HSDL1, FOS, FAR2, ZNF711, ZBTB7C, MAPK12, B3GLCT, ANTXR2, ODC1, CASD1, PEAR1, MX1, DTX1, CD44, NOD2, FNDC3B, MAPK14, MBP, NAA50, ATG16L2, ATP4A, TCP11, GRK5, HS1BP3, PLVAP, TMEM38B, WFS1, MLXIP, NUF2, RNF24, ABCC3, ARHGAP26, YIPF3, ZNF383, LTBP3, DDHD2, SPTSSA, RFTN1, ERBB2, SPMIP7, IL27, FGB, TNS3, RNF43, ARID3A, CRYBG2, SIN3B, LRP6, MKNK2, ZHX3, BACH2, FLOT2, ADGRB1, CCDC188, CKS1B, OAF, DLEC1, TSPAN33, HIC2, MYO5B, SOX13, ALAD, RCAN3, IL1A, PTPRB, FOSB, TNFAIP3, CTNS, PLA2G15, GTF2A1, HFE, KLHL21, CD69, SNX20, COL4A4, SLC1A4, DENND1B, SSX2IP, PREB, TAX1BP3, LGALS3BP, ZNF892, ZNF570, LAMA3, PKD1, ADGB, VKORC1, MERTK, SEMA4F, ABTB2, TRAK1, GCSAM, VEGFA, ZNF891, FGFR3, CDON, OSR1, ST6GALNAC3, ZNFX1, C19orf47, ZNF197, LDLRAD3, ZC3H8, FAM13A, DNAJB9, RRAD, PIK3R6, SPECC1, KTI12, DHTKD1, PCP2, TBC1D2B, DEPTOR, ADORA3, CBFB, CREB3L1, OCIAD2, MR1, TPX2, PRKD2, SLC38A12, TP53I11, ZNF471, ITGA6, ETFRF1, POMK, SCOC, CLEC7A, SERPINE3, ITM2C, RAB21, ACCS, MEIOC, ATF3, AKR1D1, SLC25A34, GPR82, TPMT, NIBAN3, FICD, RAP1GAP, FAM193B, CD320, RYBP, PRAM1, GAB2, ZNF592, S1PR2, CASTOR2, PTK7, LGR6, TRIM58, ITIH5, MFSD6, CSGALNACT2, DHX58, BMPR1A, CHDH, FAM114A1, PSME2, PPP1CB, TLR9, PRIM1, APOBEC2, GGH, FAAP20, STAG3, RNF207, MTA3, ETV7, PCDH7, CENPK, CRLS1, MICU3, RHOBTB3, PKIA, SPECC1L, ADAMTS10, PSRC1, HMGCS1, MT1F, HERC5, PIGH, CORO2A, GPC4, DYNC2I1, PTPRR, ENO4, ABTB1, NPC1, SYT14, CD164L2, INPPL1, DUSP28, NOCT, RHEBL1, ANKRD45, CSRNP1, POLE2, LINGO1, EHD1, ACSS1, RFLNB, SLC38A7, TMEM81, SGPL1, ACSL1, ETNK1, DLST, ADIPOQ, FURIN, NEBL, SULF1, PRF1, CLCN6, CAMK2B, KDR, HDAC7, SIAH1, CLN8, GNAZ, SEPTIN11, RGS1, NPC2, AGR2, GIMD1, NLRC5, ST3GAL3, BLOC1S6, MIS18BP1, OAZ3, GLB1L, TJP3, IQSEC1, NEURL1, MAPKAPK3, MAD2L1, ANP32E, ISG20, MARCHF10, RORA, LACTB2, FANCM, TMEM214, GM2A, SLC25A33, PRXL2C, SYTL3, SDR42E2, RASGEF1B, ELOVL7, DIPK2A, WDR11, NRP1, PLN, CABYR, CD1D, SLC38A4, TCEA3, CENPH, BRPF3, USP6NL, KCNK13, CREB1, PIWIL4, NUSAP1, TMEM45B, CABCOCO1, NENF, ITPRIPL2, OR1D5, SRM, ENHO, GLS, SHTN1, GRK4, ADAM12, SMC2, JAK3, CCND1, MYBPH, JAZF1, ARRDC3, PDGFA, CATSPERH, CAPN12, LRTM2, BTG1, CLEC1A, ARL2BP, DGKG, MAGEF1, SIKE1, FAM171A2, VPS26B, SHFL, IL4I1, TTC7B, CD72, RNF144A, CTSA, SORBS1, PLBD2, DNAAF11, ITGB3, SLC31A1, IFT25, ARL8A, FREM2, MAP3K5, MYEF2, SDHAF4, ZNF770, OAS2, ARHGAP29, CRYBB1, RFX1, TMEM86A, SGMS2, RABL3, RAB32, CSPG4, ERGIC1, RAB27B, CXCR5, APLF, SLC38A9, CNIH3, ANKRD42, XBP1, EEIG1, ARLN, SLC39A14, UBASH3B, CTBS, CLIC5, GNB5, LRRC27, IL10RB, ZDHHC18, GLMP, SYT3, F12, ZNF541, DEDD2, CMC4, BUB1B, ZNF300, TMCC3, ZC2HC1A, KCNQ3, B4GALT5, HCN2, PRR5L, GPR32, CYB5R4, HSPA12B, ALAS1, RPS6KL1, IGF1R, PCSK4, METTL24, G2E3, KCTD16, ZNF382, FLT1, MGAT3, KLHL8, PPFIA4, MED15, BMPR1B, SLC35F6, CHODL, OLFML3, FRS2, SLC16A14, IL18, IFNGR1, INSIG1, F5, TSPEAR, PDK2, HSPA5, FABP5, AKAP19, PLEKHA4, ERN1, PCED1A, CEP85L, CEP135, RAI1, DOP1B, CTLA4, SNX21, SPC25, MND1, BAG3, GPR18, GLUL, EML1, LAPTM5, SP7, SGO2, FGD2, STAT5A, TSPAN6, SLC29A1, LOXL3, CD200, FBLIM1, BYSL, SPMIP11, SLC4A10, BBS5, TRAM2, GLUD1, DNAJC24, ORAI2, CSNK1E, MOB3C, FITM1, C1QTNF1, GZMK, IRAK1BP1, GPR183, SLC36A1, PHYHD1, GMFB, FCHSD2, IER5, DHX34, KCNA2, SLC29A3, HYAL2, RUNX2, SERPING1, KCNIP3, WDR89, AMZ2, ERI2, SSBP3, RUBCNL, RGS16, TGFBI, SBK1, RMC1, NFKB1, MFHAS1, TNFRSF1B, CMTR2, PBK, INPP4A, SHISA5, CIAO3, MOB3A, GPR3, STARD8, FASLG, CAPN9, SPC24, DSEL, TMEM179B, SUB1, RIMS2, DNAI1, ST18, ICAM2, KLHL22, TSTD1, B4GALNT1, PMEPA1, NOD1, C22orf23, ESYT3, RASGEF1A, CHADL, PALD1, PRRT2, SLC8B1, ACSS3, BANK1, ARRB2, IDO1, KLF8, ADAM11, ZNF555, P2RY11, APC, MGAT5, HMOX2, UHMK1, CYP2R1, ACP2, ARL5A, TUG1, CCDC178, AQP11, EIF1AX, CASS4, IGSF3, COL13A1, GALT, TMEM273, GARIN5A, IKBKB, HTR1B, ABHD12, EMB, TSPAN18, EMILIN2, DRC10, SLC35D4, MAPKAPK2, ATG9A, SHMT2, SLC3A2, MBD5, MME, PLEKHA5, GCNT1, ACTN4, COLGALT1, PRSS23, APBB2, SLC46A1, BCORL1, SLC27A6, ATP6V0A1, C2orf69, FAM227A, TMEM150C, CCDC69, HS3ST6, BTG2, RNF166, CAMKK2, PRRG1, DDR2, ZNF367, SPSB4, IL2RB, OAS1, GABARAPL1, FYN, GRHL3, CADPS2, SCX, ETNPPL, CENPW, CACNB3, MED26, TANGO2, DHRS13, TDRD7, B3GALNT1, CCDC68, PODXL2, THTPA, GORASP1, CTTNBP2, SKA2, ATP1A4, ADGRE5, TANC2, EPSTI1, NTRK1, MID2, ABHD1, MN1, ID1, UBE2C, EHF, COX11, DSE, CLIP3, ACRBP, CNTNAP1, ACSL6, CTSD, PLAGL2, IFNLR1, PTPN7, TGIF1, FFAR4, SLCO4C1, PLEKHH1, VASH2, CD37, SPOCK2, PLCG2, UFSP1, ZFHX2, GDPD5, HDHD3, ZFYVE26, DBNDD2, SUPT3H, ADD3, SLC20A2, HES4, ARB2A, TERT, CTSH, SND1, C2CD2, NXN, BBS7, ZDHHC14, ST3GAL6, SUSD3, NIPAL1, MAGI2, KIF11, DHRS4, PLEKHO2, KLF6, STAB1, BMERB1, CNPY3, TRIM14, MYBL1, EPS8L1, APOLD1, KANK2, EFNB2, PDZD4, MTURN, IRF9, ZNF569, INPP5D, ABCG1, MAPK15, SELENOS, G6PD, RITA1, CCDC85B, GCA, COQ8A, KLHL26, FHL3, THRA, DBNDD1, DBN1, LRRC8B, MCOLN2, INAFM2, EPHB3, CLDN3, IGF2R, FHOD1, HAX1, AVPI1, KLHDC1, TBL1XR1, SREK1IP1, PARP12, KIF3A, GAB1, AMIGO3, LPIN3, ULK4, PGLS, PACC1, B4GALT1, UBIAD1, C20orf204, ACKR3, PPRC1, COBLL1, SLC1A2, ANGPT4, P2RX5, JUP, SPPL2A, CIMAP2, TRPM4, MINDY4, SLC22A17, FZD5, TMEM140, CUX1, NDFIP1, DUSP1, BBS2, MYT1L, CHST15, HTR7, C13orf46, PXDC1, SAMD5, MBTD1, PET117, YPEL1, GLO1, MCF2L2, UBALD2, NINJ1, TTC21A, GIPC2, NALF2, SHCBP1, TMEM106B, ADA, TIPE1, UBQLN4, DHRS11, TXNDC11, HYOU1, DDA1, NEU1, GTSF1, DTX2, SEC61A1, PPM1E, IRF7, AP1S3, TICAM1, DUSP19, LRRC8E, TMEM65, GLA, USP35, EIF5A2, SLC8A1, ARL3, ADAM28, C4orf17, SGTB, PLEKHG6, TMPRSS11E, PALM2AKAP2, CPA1, CSNK2B, ADA2, KIF3C, ANKRD34A, TPST2, INAVA, PDE4DIP, ATP5IF1, ANKRD28, ZNF281, EPHB4, RNF39, CREB5, SCARB1, CDH3, MMP11, OTUD7B, LTAP1, LRIF1, ZSWIM2, TTYH1, ZNF713, TIMD4, GPRC5C, CEP43, ZFP92, USP28, SLC60A1, SLC1A5, MAMSTR, TPPP, GP6, TMEM82, DCHS2, SLC19A2, RAP1GAP2, TGM2, GPR31, TRABD2B, TMEM220, SLC9A1, DAB2IP, TIA1, IQSEC2, PSD2, HPCAL1, RPP38, ZBP1, LIMA1, ARHGAP25, NR4A2, ST14, EEPD1, ASPA, PDE4A, DENND1A, MMS22L, FER
Column: Table1.xlsx-bulk_tDC_vs_all-Unnamed_6

Genes (94): FLT3, VAV3, PPM1M, LIMA1, THBD, LMNA, SNX22, SLAMF7, PDLIM1, INF2, CAMK2D, VAC14, CYP2E1, NCALD, DHRS3, ANPEP, OSBPL3, ELOVL5, SLC24A4, PTK2, ASAP1, CD93, PIK3CB, CD40, LGALS2, ADAM28, FNBP1, TLR10, STX3, C1orf54, NDRG2, RAB11FIP4, LACC1, ACTN1, XCR1, DPP4, HAVCR2, SNX3, APOL1, PAFAH1B3, PPA1, GYPC, CPVL, FAM135A, LRRC18, DENND1B, WDFY4, CADM1, IDO1, DST, SLC9A9, RGS10, NAV1, CYB5R3, PPM1H, CCND1, ACSS2, CD38, CTTNBP2NL, BCL6, KCNK6, PDE4DIP, SLAMF8, ENPP1, SCARF1, PLCD1, NET1, HLA-DQB1, CPNE3, FUCA1, TRERF1, CLNK, APOL3, CSRP1, ID2, B3GNT7, BATF3, EHD4, PDLIM7, DUSP2, DSE, HLA-DOB, ZNF366, KIF16B, DNASE1L3, TGM2, FCRL6, ASB2, PRELID2, DUSP10, IDO2, TMEM14A, GSTM4, CD59
Column: Table2.xlsx-Fig_4H_Villani_et_al-Human_dendritic_cell_subset_gene_signatures_from_Villani_et_al_2017_converted_to_pig_gene_names_or_Ensembl_ID

Genes (85): NET1, CD38, STX3, TRERF1, RAB11FIP4, PAFAH1B3, PDE4DIP, DENND1B, CCND1, THBD, CSRP1, NCALD, DNASE1L3, TGM2, DST, CYB5R3, HAVCR2, CD40, IDO2, DUSP2, ZNF366, FLT3, BCL6, SLAMF7, CAMK2D, ACTN1, LMNA, B3GNT7, PDLIM1, LACC1, PPM1M, CYP2E1, C1orf54, XCR1, DUSP10, SCARF1, IDO1, CLNK, PIK3CB, ACSS2, SLC9A9, PPM1H, PTK2, KIF16B, KCNK6, PDLIM7, TMEM14A, ENPP1, DSE, WDFY4, DPP4, FUCA1, ADAM28, ASAP1, PPA1, TLR10, NDRG2, SLAMF8, ANPEP, LIMA1, EHD4, CPVL, CTTNBP2NL, DHRS3, SNX3, SNX22, OSBPL3, NAV1, PRELID2, CD93, BATF3, SLC24A4, FNBP1, LRRC18, ID2, FAM135A, PLCD1, FCRL6, RGS10, HLA-DOB, LGALS2, CPNE3, ELOVL5, ASB2, CADM1
Column: Table2.xlsx-Fig_4H_Villani_et_al-Unnamed_1

Genes (26): CD2, CACNA2D3, PID1, CLEC10A, CD1D, CLIC2, ETS2, CD33, CLEC17A, PER1, CD1E, ITGA5, PTAFR, ENTPD1, PTGS1, MBOAT7, NOD2, CLEC4A, ADAM8, FCER1A, NR4A2, AREG, PEA15, CREB5, FCGR2B, CCR6
Column: Table2.xlsx-Fig_4H_Villani_et_al-Unnamed_3

Paper: PMC12606228 (part 4 of 13)
